Paper: PMC9999524
Gene lists read by software from the paper's tables and supplementary files (Rummagene). Names were converted to human gene symbols, whatever the organism studied; row order is not kept.

Column: 12967_2023_Article_4032.nxml--Gene_Name
Caption: profiles in 6977 genes (Fig. 3A). Among them, 3830 identified genes were hypermethylated, and 119**2**  Significant hypermethylated genes in primary human cardiac fibroblasts after high-intensity interval training (HIIT)ProliferationACADVLCDK5R1RAPGEF2KCNMA1ABL2COL5A3SLC2A9IL12RB1NBNCREBBPCKAP5BMPERUXTFOSICAM5RAB13DIXDC1DPYSL3MAP3K8FRS2BARHL2PEX14MICAL2ATL2SYNMMAST3GOLPH3ARHGEF1DCTN2LYPLA1STX3NEK1ERP29KCTD17SLC25A36ARHGEF3MATN2TRIP6NCKAP5LMLST8ARFIP2LIASFOXA1AGAAMACRMORF4L2DMRT3HNRNPCMADDALG3CTR9ICA1LSSFZD8SOX6
Genes (55): AGA, FOXA1, RAB13, GOLPH3, FZD8, PEX14, NEK1, LYPLA1, NBN, IL12RB1, ICA1, AMACR, SLC25A36, ABL2, SLC2A9, CTR9, ARHGEF3, DPYSL3, ACADVL, MADD, CKAP5, ALG3, BMPER, LIAS, ARHGEF1, COL5A3, MICAL2, MLST8, MAP3K8, RAPGEF2, SOX6, NCKAP5L, MATN2, FOS, STX3, TRIP6, MORF4L2, MAST3, ICAM5, ARFIP2, BARHL2, HNRNPC, DIXDC1, UXT, LSS, CDK5R1, DCTN2, KCNMA1, SYNM, KCTD17, ATL2, DMRT3, ERP29, FRS2, CREBBP
